Paper: PMC5354884
Source: Rummagene, which extracts columns of genes from supplementary tables. Genes are given as human symbols even where the study used another organism, and not in the table's order.

Column: oncotarget-08-4960.nxml--Gene_symbol
Caption: compared, 45 out of the 64 measured proteins showed significantly different abundance levels (Table **2**)  Targeted proteins exhibiting abundance changes in urinary exosomes between high and low-grade patientsPPAPPSACD63SPHMGLPK5FAM177A1GLIPR2DNASE1STEAP2TOLLIPATP8B1RRASCIB1SLC26A2CD82GALK1TOM1L2ATP6V0D1TMPRSS2PPAP2AGNG4CRYZDBNLRPSAGSSSTEAP4PYGLNUDT2TSPAN9UBCTMBIM1FAM49BPTPN13LPAR3DPP3GNSMPITSG101DPYSPCYT2VTNPDCD6IPVPS26AABHD17CADSV
Genes (32): ATP6V0D1 ATP8B1 CD63 CD82 CIB1 CYRIB DNASE1 DPP3 FAM177A1 GALK1 GLIPR2 GNS GSS LPAR3 MPI NUDT2 PCYT2 PLPP1 PTPN13 PYGL RPSA RRAS SLC26A2 STEAP2 STEAP4 TMBIM1 TMPRSS2 TOLLIP TOM1L2 TSPAN9 UBC VTN
